Paper: PMC8866543
Gene lists read by software from the paper's tables and supplementary files (Rummagene). Names were converted to human gene symbols, whatever the organism studied; row order is not kept.

Column: 41598_2022_6841_MOESM3_ESM.xlsx-Hallmark_Genes_OS-Unnamed_2
Caption: associations. Cox regression analysis was performed using the RNA-seq expression of genes (n = 4**3**)  Supplementary Table 3
Genes (144): AARS1 ACTL7B ADAD1 ADGRA2 ADGRE1 ADGRG1 ADGRL2 ADGRL4 ADH7 ADIG AKAP4 APOA4 APOC3 ATP5F1A ATP5F1B ATP5F1C ATP5F1D ATP5F1E ATP5MC1 ATP5MC2 ATP5MC3 ATP5ME ATP5MF ATP5MG ATP5PB ATP5PD ATP5PF ATP5PO BOLA2 CAVIN1 CAVIN2 CAVIN3 CCN1 CCN2 CCN5 CDSN CFHR2 CNOT9 COQ8A CRISP2 CRYBG1 CYP11B2 DARS1 DENND2B DMAC2L DOP1A EEF1AKMT1 ELOA ELP1 EPRS1 ERO1A ETFBKMT FCMR FSHB FYB1 GFUS GP2 GPAT4 GRK2 GSDME GUCY1A1 GUCY1B1 H1-0 H1-2 H1-6 H2AC25 H2AJ H2AX H2AZ1 H2AZ2 H2BC12 H2BC3 H4C3 HSD3B1 IARS1 ICAM4 IL9 IRAG2 IRS4 JPT1 KARS1 KMT5A KNL1 LARGE1 MACROH2A2 MAP3K20 MARCHF1 MARCHF2 MARCHF6 MARCHF8 MIGA2 MINDY1 MRE11 MTARC2 MTNR1A MTREX NECTIN1 NECTIN2 NECTIN3 NECTIN4 NIBAN1 NOCT NSD2 NUP58 OPRK1 PDHA2 PGAM2 PLAAT3 PLPP1 PLPP3 PLPPR4 POLR1H PRELID3B PRKN PRM2 PROP1 PRSS2 PTPA RACK1 RARS1 RETREG1 SELENOP SELENOS SELENOW SEPTIN4 SEPTIN9 SLC66A2 SLC66A3 SOX10 SQOR SRPRA STBD1 TARS1 TENT4A TENT5A TENT5C TKFC TNP1 TOGARAM1 TOMM70 TSSK2 VPS50 WARS1 XBP1
